Paper: PMC11477052
Gene lists read by software from the paper's tables and supplementary files (Rummagene). Names were converted to human gene symbols, whatever the organism studied; row order is not kept.

Column: ijms-25-10331.nxml-Table_2-Gene
Genes (5): BCL2, AKT1, GAPDH, BAX, CASP3
